Paper: PMC6688554
Source: Rummagene, which extracts columns of genes from supplementary tables. Genes are given as human symbols even where the study used another organism, and not in the table's order.

Column: Table_1.docx-1-Gene
Caption: were selected for subsequent analyses. A volcano plot of the DEGs is shown in **Figure S1**  Click here for additional data file
Genes (50): BCKDK NDUFS7 COX5A CTBP2 DDOST NDUFAF3 XPO7 SMG8 LRP3 HPS6 TST TMBIM4 RARA NINJ2 YWHAB CYB5R1 COX4I1 TBCCD1 SLC16A3 CXCL16 ATF6 ATP5MC1 BST2 CES2 SLC27A3 TRIM34 GSTP1 TMEM9B ADAP2 ADAP1 SIPA1 FGD2 SNAPC2 NDUFV3 TMX1 MEFV TBCA MRGBP VHL PSMB10 FAM131A BTK GLIPR2 VAMP8 JDP2 ABHD8 PLEKHO1 MSRB2 SDF2L1 SLC25A43
